Paper: PMC7927383
Source: Rummagene, which extracts columns of genes from supplementary tables. Genes are given as human symbols even where the study used another organism, and not in the table's order.

Column: 12920_2021_918_MOESM8_ESM.xls-sheet1-Unnamed_4
Caption: 1440 interactions, including 29 miRNAs, 69 lncRNAs and 113 mRNAs (Fig. 4; Additional file **8**)  Additional file 8. Table S7: The lncRNA–miRNA–mRNA ceRNA network of sarcomas
Genes (113): ACADSB ACTC1 ACTR3 ADCY2 ADO AK4 ANK3 AR ARF3 ATP1B4 ATP2B2 B3GNT5 BACE2 BHLHE40 CAMK2A CAMK2B CAMKK2 CAV2 CBL CCDC6 CD55 CFL2 COL6A2 CREB3L2 CTNNA1 CTNNA3 CYCS DCP2 DCTN5 DHX36 DLD DLGAP1 DMD DUSP3 ENPP4 EPOR ESR1 FBXO32 FKBP5 GAMT GJA1 GNAI3 GNAL GPX7 GYG1 HSPA9 IGF1 JARID2 KCNQ5 KDSR LARS2 LPIN2 LPL MAP2K3 MAP3K13 MID1 MLXIP MYLK3 NDUFS1 NR3C2 NUMBL PAFAH1B2 PAPOLA PAX7 PDE4D PFKFB2 POGLUT1 PPP1CB PPP1R12B PPP1R3B PRKAA2 PRKAB2 PRKCB PRKG1 PRPF38A PRXL2B RAB31 RAD23B REL RHOQ RO60 RORA RPL28 RPS6KA3 RRAS2 SAR1B SCN1B SDHD SF3B3 SGCD SIX4 SLC25A6 SMARCC1 SOD2 SORBS1 SRSF10 SRSF3 STX6 SYNPO TBL1X THRB TNNC1 TPM4 TRAF3 TRAF5 UBE2B USP15 VAMP1 VANGL1 VPS37B WIPF2 ZFYVE16 ZMAT3

Column: 12920_2021_918_MOESM9_ESM.xlsx-Sheet1-Supplementary_Table_8_The_PPI_nodes_of_DEGs_involved_in_the_ceRNA_network
Caption: proteins were AR, CYCS and PPP1CB in the PPI network (Fig. 5; Additional file **9**)  Additional file 9. Table S8: The PPI nodes of DEGs involved in the ceRNA network
Genes (67): ACADSB ACTC1 ADCY2 AK4 ANK3 AR ATP2B2 CAMK2A CAMK2B CAMKK2 CBL CD55 CFL2 CREB3L2 CTNNA1 CTNNA3 CYCS DCTN5 DHX36 DLGAP1 DMD ESR1 FBXO32 FKBP5 GAMT GJA1 GNAI3 GPX7 GYG1 HSPA9 IGF1 KDSR LPL MYLK3 NDUFS1 NR3C2 PAFAH1B2 PAX7 PDE4D PFKFB2 PPP1CB PPP1R12B PRKAA2 PRKCB PRKG1 PRPF38A RAD23B REL RORA RPL28 RPS6KA3 SCN1B SDHD SF3B3 SGCD SLC25A6 SMARCC1 SOD2 SORBS1 SRSF10 SRSF3 THRB TPM4 TRAF3 TRAF5 VAMP1 WIPF2

Column: 12920_2021_918_MOESM9_ESM.xlsx-Sheet1-Unnamed_2
Caption: proteins were AR, CYCS and PPP1CB in the PPI network (Fig. 5; Additional file **9**)  Additional file 9. Table S8: The PPI nodes of DEGs involved in the ceRNA network
Genes (75): ACTC1 ACTR3 ADCY2 ANK3 AR ARF3 ATP1B4 ATP2B2 BHLHE40 CAMK2A CAMK2B CAMKK2 CBL CD55 CFL2 COL6A2 CREB3L2 CTNNA1 CYCS DCTN5 DLD DLGAP1 DMD ENPP4 EPOR ESR1 FKBP5 GJA1 GNAI3 GNAL GPX7 HSPA9 IGF1 KCNQ5 KDSR LARS2 LPIN2 MAP2K3 MID1 MYLK3 NDUFS1 NR3C2 NUMBL PAPOLA PAX7 PDE4D PFKFB2 PPP1CB PPP1R3B PRKAA2 PRKAB2 PRKCB PRKG1 PRPF38A RAD23B REL RHOQ RPS6KA3 RRAS2 SDHD SF3B3 SGCD SIX4 SLC25A6 SMARCC1 SORBS1 SRSF3 STX6 TBL1X THRB TNNC1 TPM4 TRAF5 UBE2B VAMP1

Column: 12920_2021_918_MOESM7_ESM.xlsx-sheet_1-Unnamed_1
Caption: GO and KEGG pathway analyses, which involved the upregulated and downregulated genes (Additional file **7**)  Additional file 7. Table S6: The intersecting DEGs of GO and KEGG pathway enrichment
Genes (1295): AARS2 ABAT ABI2 ABL1 ABLIM2 ACACA ACADL ACADM ACADSB ACAP2 ACAT1 ACER3 ACHE ACLY ACO2 ACOT2 ACSL1 ACTB ACTC1 ACTG1 ACTL6A ACTN1 ACTN2 ACTN3 ACTR2 ACTR3 ADAM10 ADAM17 ADAR ADCY2 ADCY7 ADO ADRB1 ADRB2 ADRB3 ADSS1 ADSS2 AGAP1 AGFG1 AGL AGT AHCY AJUBA AK1 AK4 AKAP8L AKR1A1 ALCAM ALDH18A1 ALDH2 ALDH6A1 ALDH7A1 ALDOA ALG10B ALG13 ALG14 ALG2 ALG5 ALG6 ALG8 ALG9 AMFR ANAPC4 ANAPC5 ANGPT1 ANK1 ANK2 ANK3 ANTXR1 ANTXR2 AP1M1 AP2A2 AP2M1 AP3S1 AP4B1 APEX1 APOE APP AQP4 AQR AR ARF3 ARF6 ARHGDIB ARHGEF18 ARID1A ARID2 ARPC1B ARPC3 ARPC5 ASAP1 ASAP2 ASNS ATF2 ATF6 ATG4C ATIC ATM ATOX1 ATP1A1 ATP1A2 ATP1B1 ATP1B3 ATP1B4 ATP2A1 ATP2B2 ATP2B4 ATP6V0E1 ATP6V1C1 ATP7A ATR ATXN3 AURKA AXL B3GALNT1 B3GALT6 B3GNT5 B4GALT3 BACE2 BAG1 BAG2 BAG4 BAMBI BARD1 BCAP31 BCAT1 BCL10 BCL11B BCL6 BET1 BEX3 BHLHE40 BHLHE41 BID BMPR2 BNIP3L BRIP1 BTG1 BTG3 BUB1 BUB1B BUB3 BUD31 C1QA C1QB C1QC CA14 CA2 CA3 CA4 CACNA1G CACNA1S CACNA2D1 CACNB1 CACNB2 CACNG1 CACNG6 CAD CADM1 CALR CAMK1 CAMK1D CAMK2A CAMK2B CAMK2D CAMK2G CAMKK2 CANX CAPZA1 CARD16 CARS1 CASP1 CASP2 CASP3 CASP6 CASP7 CASP8 CAV1 CAV2 CAV3 CBL CBLB CCDC6 CCN2 CCNA2 CCNB1 CCNB2 CCND1 CCND2 CCND3 CCNE2 CCNG2 CCNT1 CCNT2 CD14 CD36 CD44 CD55 CD81 CD99 CDC14B CDC20 CDC23 CDC25B CDC7 CDK1 CDK14 CDK4 CDK6 CERS2 CERS5 CERS6 CES1 CETN2 CFL1 CFL2 CHD4 CHD8 CHERP CHSY1 CKAP4 CKM CKMT2 CKS1B CKS2 CLDN1 CLIP1 CLTA CLTC CLTCL1 CNOT3 CNOT4 CNOT6 CNOT6L COL11A1 COL12A1 COL14A1 COL18A1 COL1A1 COL1A2 COL3A1 COL4A1 COL4A2 COL4A3 COL5A1 COL5A2 COL6A1 COL6A2 COL6A3 COMP COX10 COX5A COX5B COX6A2 COX7A1 COX7B COXFA4 CPEB2 CPEB3 CPSF1 CPSF3 CPSF6 CPT1A CPT1B CRAT CREB1 CREB3L2 CRYAB CSGALNACT2 CSNK1G3 CSNK2A2 CSTF3 CTNNA1 CTNNA3 CTNNB1 CTNND1 CTPS1 CTSB CTSK CUL4B CXCR4 CYBA CYCS CYFIP1 CYFIP2 CYP1B1 CYP26B1 CYP2R1 CYP3A5 CYP51A1 DAB2 DAPK1 DBF4 DCC DCK DCP1B DCP2 DCTN1 DCTN5 DDB2 DDOST DDX42 DEGS1 DEPTOR DERL2 DES DGUOK DHX15 DHX33 DHX36 DIAPH3 DICER1 DKK2 DLAT DLD DLG1 DLG2 DLGAP1 DMD DNAJA1 DNAJB11 DNAJC1 DNAJC10 DNAJC3 DNAL4 DNMT1 DPAGT1 DPYSL2 DROSHA DSE DSP DTX3 DTYMK DUSP10 DUSP3 DUSP6 DUT DYNC2H1 DYNC2LI1 DYNLL1 E2F3 EBP ECI1 EDNRA EEF1A1 EEF1A2 EFNA1 EFNB2 EFTUD2 EGF EGLN1 EGR1 EGR2 EHD4 EHMT2 EIF1AY EIF2AK1 EIF2AK2 EIF2AK3 EIF2AK4 EIF2S3 EIF3B EIF3C EIF3D EIF4A1 EIF4A2 EIF4A3 EIF4EBP1 EIF5 EIF6 ELOVL1 ELOVL4 ELOVL5 ELOVL6 EME1 EML4 ENO1 ENO3 ENPP1 ENPP3 ENPP4 EPHA3 EPHA4 EPOR ERCC3 ERP29 ESR1 ETNK1 ETS2 ETV1 ETV5 EXOC7 EXOSC10 EXOSC2 EXOSC3 EXOSC4 EXOSC8 EXT1 EXT2 EZH2 EZR F11R F2R FABP3 FABP4 FADS1 FANCD2 FANCF FANCG FANCI FARSB FBL FBP2 FBXO32 FBXO5 FDFT1 FEN1 FGF14 FGFR1 FH FKBP5 FLI1 FLNA FLNC FMR1 FN1 FOS FOXM1 FOXP1 FSCN1 FTL FUS FXYD1 FYN FZD1 FZD2 FZD8 GALNT11 GALNT4 GALNT7 GAMT GANAB GAPDH GART GAS1 GATM GBE1 GBP1 GBP3 GCH1 GCSH GEMIN4 GFUS GHR GJA1 GLA GLB1 GLCE GLG1 GLUL GM2A GMDS GMPR GMPS GNAI3 GNAL GNAS GNB1 GNB4 GNB5 GNG2 GNL2 GNL3 GNL3L GORAB GOSR1 GOT1 GOT2 GP1BB GPAT3 GPD1 GPD1L GPR161 GPT2 GPX3 GPX7 GPX8 GRB10 GSK3B GSPT1 GSR GSS GSTT1 GTF2E2 GTF2H1 GTF2H2 GTF2I GTSE1 GUK1 GUSB GYG1 GYS1 H2AC18 H2AC6 H2AC7 H2AX H2AZ1 H2BC12 H2BC5 H2BC9 H3-3A HACD2 HACD3 HACD4 HADH HADHB HARS1 HBA1 HBB HBS1L HDAC1 HDAC4 HEATR1 HERC4 HES1 HEXB HGS HGSNAT HIBADH HIF1A HIPK1 HIPK3 HLA-A HLA-B HMGCR HMGN1 HMMR HNRNPA1 HNRNPA3 HNRNPC HNRNPM HNRNPUL1 HOMER2 HOXA10 HOXD10 HPRT1 HS2ST1 HSP90B1 HSPA2 HSPA4 HSPA5 HSPA9 HSPB2 HSPD1 HSPH1 HYOU1 ICAM2 ID2 ID3 ID4 IDH2 IDH3A IDI1 IFI16 IFNGR1 IFT57 IGF1 IGF1R IGFBP3 IL27RA IMPA2 IMPDH2 INHBA INPP4A IP6K2 IQGAP1 IQGAP2 IRF3 IRS1 IRS2 ISG15 ITGA5 ITGA7 ITGB1 ITGB2 ITGB6 ITPR1 IVNS1ABP JAG1 JAK1 JAM3 JARID2 JMJD1C JUNB KAT2B KAT6A KCNJ12 KCNJ2 KCNQ5 KDELR1 KDELR2 KDELR3 KDSR KIDINS220 KIF23 KIF3A KIT KLHL9 KMO KMT2A KMT2E KMT5B KPNA2 KPNB1 KRAS KRT18 LAMA4 LAMB1 LAMP1 LAMP2 LAPTM5 LARS2 LDHD LDLR LEF1 LGMN LIPA LITAF LLGL1 LMNB1 LPAR1 LPCAT1 LPIN1 LPIN2 LPL LSM7 LSM8 LTA4H LUM LY96 MACROH2A2 MAD2L1 MAGED1 MAML2 MAN2B1 MAOA MAOB MAP2K3 MAP2K6 MAP3K13 MAP3K2 MAP3K7 MAP4K4 MAPK12 MAPT MARCKS MARCKSL1 MBD4 MCM2 MCM3 MCM5 MCM6 MCM7 MDH1 MDH2 MDM4 MDN1 ME1 MED1 MED12 MED13L MED14 MED16 MED17 MEF2C MEIS1 MEN1 MGAT2 MGAT4B MGLL MID1 MITF MKNK2 MLF1 MLLT3 MLXIP MLYCD MMP2 MMP9 MRPS21 MSH2 MSH6 MSMO1 MSN MSX1 MT1X MTHFD1L MTHFD2 MTMR2 MTMR6 MVB12A MYC MYCN MYD88 MYH1 MYH10 MYH14 MYH2 MYH4 MYH6 MYH7 MYH7B MYH8 MYL11 MYL12A MYL2 MYL3 MYL4 MYLK MYLK2 MYLK3 MYLK4 MYO10 NADK NAIP NAMPT NAT10 NBN NBR1 NCKAP1L NDC1 NDST4 NDUFA5 NDUFB10 NDUFC1 NDUFS1 NDUFS7 NDUFV2 NDUFV3 NEDD4 NEDD4L NEGR1 NFKBIZ NFYA NLGN4X NME1 NME2 NME4 NNMT NNT NOP56 NOP58 NOS1 NOTCH2 NPC1 NPC2 NPL NPY NPY1R NR3C2 NR4A3 NRAS NT5C3B NTF4 NTNG1 NUDT21 NUDT5 NUMBL NUP107 NUP133 NUP160 NUP205 NUP35 NUP50 NUP54 NUP58 NUP85 NXT1 NXT2 OAS1 OCLN OGG1 OGT OPTN ORC5 OSMR P2RX7 PABPC1 PABPC4 PAFAH1B2 PAFAH1B3 PAICS PAIP1 PALB2 PAN2 PAN3 PANK2 PANK3 PAPOLA PAPSS1 PAPSS2 PARD6B PARP4 PARVB PATJ PAX7 PBRM1 PCBP2 PCF11 PCGF2 PCGF3 PCNA PCYOX1 PDCD4 PDE4D PDE8A PDE9A PDHA1 PDHX PDIA3 PDIA4 PDIA6 PDXK PERP PFAS PFKFB1 PFKFB2 PFKM PFKP PFN1 PGAM1 PGAM2 PGAP1 PGD PGLS PGM1 PGM2 PHAX PHGDH PHKA1 PHKB PHKG1 PHOSPHO2 PHYH PHYKPL PIGK PIK3C2A PIK3C3 PIK3R1 PINK1 PKN2 PLA2G4C PLAAT3 PLCD4 PLD3 PLIN5 PLK2 PLN PLOD2 PLOD3 PLXNB2 PMAIP1 PNN POGLUT1 POLD1 POLD3 POLI POLR1C POLR3C POM121C POPDC1 PPARA PPARGC1A PPAT PPIA PPIP5K2 PPM1A PPM1B PPM1D PPP1CB PPP1R12A PPP1R12B PPP1R1A PPP1R3A PPP1R3B PPP1R3C PPP2R2A PPP2R3A PPP3R1 PPT1 PQBP1 PRCP PREX1 PRKAA2 PRKAB2 PRKACB PRKAG3 PRKAR2A PRKCB PRKCI PRKCQ PRKCSH PRKCZ PRKD2 PRKD3 PRKDC PRKG1 PRPF3 PRPF38A PRPF38B PRPF4 PRPF40A PRPS2 PRXL2B PSAT1 PSEN1 PSMC2 PSMD7 PSME2 PTCH1 PTEN PTGER3 PTK2 PTMA PTPN13 PTPN2 PTPRC PTPRF PTTG1 PWP2 PYGM PYM1 RAB11A RAB11FIP1 RAB11FIP2 RAB13 RAB31 RAB8B RACK1 RAD23A RAD23B RAD50 RAD54B RAE1 RALA RAN RANBP1 RANBP2 RAP1B RAP1GAP RAPGEF6 RASA2 RBBP4 RBBP8 RBCK1 RBM25 RBMX RBMXL1 RCAN2 RCOR1 RDH11 REL REST RFC3 RFC4 RFC5 RFX5 RFXANK RGL1 RGPD5 RGS2 RHOBTB1 RHOH RHOQ RIOK1 RMI1 RNASEH2A RO60 ROBO1 ROCK1 RORA RORC RPE RPL12 RPL13A RPL17 RPL18 RPL18A RPL22L1 RPL26L1 RPL28 RPL3 RPL31 RPL35A RPL36 RPL37 RPL37A RPN2 RPS19 RPS21 RPS24 RPS3 RPS4Y1 RPS6KA3 RPSA RRAGC RRAGD RRAS2 RRBP1 RRM2 RTN3 RTN4 RUNX2 RUVBL1 RXRG RYR1 RYR3 S1PR3 SACM1L SAE1 SAR1B SAT1 SCARB1 SCD SCD5 SCN1B SCNN1G SDHB SDHC SDHD SEC22B SEC23B SEC24A SEC24D SEC31A SEC61A1 SEC61B SEC63 SEMA3C SEMA4D SEPHS1 SESN1 SF3A1 SF3B1 SF3B2 SF3B3 SF3B4 SFRP2 SGCA SGCB SGCD SGCG SGK3 SGPP1 SH2B3 SHC1 SHISA5 SHMT2 SIN3A SIRPA SIX1 SIX4 SKIL SKP2 SLC17A8 SLC1A1 SLC25A4 SLC25A5 SLC25A6 SLC2A5 SLC30A1 SLC31A1 SLC33A1 SLC39A14 SLC39A8 SLC4A2 SLC8A3 SLIT2 SMAD4 SMAD5 SMAD9 SMARCA4 SMARCC1 SMARCE1 SMC1A SMC3 SMURF2 SNAI2 SND1 SNRNP70 SNRPA SNRPA1 SNRPB SNRPD1 SNRPD2 SNRPE SNRPF SOAT1 SOCS2 SOCS3 SOCS4 SOD2 SORBS1 SORD SOS1 SOS2 SOX2 SOX4 SOX9 SPATA13 SPCS3 SPP1 SPTAN1 SPTLC1 SQLE SRGAP2 SRP72 SRSF1 SRSF10 SRSF3 SRSF6 SRSF7 SRSF9 SS18 SSB SSH1 SSR1 SSR2 ST8SIA1 STAG2 STAT6 STEAP1 STEAP2 STING1 STK4 STMN1 STRADB STX2 STX6 SUCLA2 SUCLG2 SUMF1 SUPT20H SYNJ1 SYNPO SYT1 TACC3 TAF15 TAF2 TAF9B TAOK3 TAP1 TAPBP TARS1 TBC1D4 TBL1X TBL1XR1 TCERG1 TCF3 TCF7L2 TDG TEAD2 TEK TENT4A TENT4B TGFB1 TGIF1 TGIF2 TGS1 THBS1 THBS2 THBS3 THOC1 THOC2 THOC3 THRA THRB THY1 TKT TNC TNFRSF10B TNFSF13B TNNC1 TNNC2 TOB1 TOP2A TOPBP1 TP53 TP53INP1 TPM1 TPM2 TPM4 TPP1 TPR TRA2A TRA2B TRAF3 TRAF5 TRAK2 TRAM1 TRIM25 TRIP6 TRPM4 TRRAP TTI1 TTK TTN TUBA1A TUBA1B TUBA1C TUBA4A TUBB TUBB2A TUBB3 TUBB6 TUSC3 TWIST1 TXN TXNDC5 TYMS TYROBP TYRP1 U2AF1 U2AF2 U2SURP UBA6 UBE2B UBE2C UBE2D1 UBE2D3 UBE2D4 UBE2G1 UBE2I UBE2J1 UBE2K UBE2QL1 UBE2S UBE2Z UBR5 UCKL1 UGCG UGP2 UIMC1 UMPS UNC5A UPF3A UPF3B UQCR10 UQCRC1 UQCRC2 UQCRFS1 USP1 USP15 UTP14A UTP14C UTP18 VAMP1 VANGL1 VARS1 VARS2 VCAM1 VCAN VDAC1 VDAC3 VIM VMP1 VPS37B VPS45 VPS4B WASF1 WASF2 WASL WDR3 WDR75 WEE1 WIPF1 WIPF2 WNT5A WNT6 WWP1 XPO1 XPOT XRCC5 XRN2 YBX3 YES1 YWHAQ YWHAZ ZBTB16 ZEB1 ZEB2 ZFP36L1 ZFYVE16 ZMAT3 ZYX
